Paper: PMC8123657
Source: Rummagene, which extracts columns of genes from supplementary tables. Genes are given as human symbols even where the study used another organism, and not in the table's order.

Column: molecules-26-02526.nxml--Symbol
Caption: numbers for the TaqMan expression assay used in the Q-RT-PCR analyses are presented in **Table 1**  Gene name and assay ID number in real-time RT-PCR analysisTYRP1TYRP2TYRMITFGAPDH
Genes (5): DCT GAPDH MITF TYR TYRP1
